Paper: PMC9389805
Gene lists read by software from the paper's tables and supplementary files (Rummagene). Names were converted to human gene symbols, whatever the organism studied; row order is not kept.

Column: 12944_2022_Article_1684.nxml--Gene
Caption: Beijing, China was utilized for qRT–PCR. GAPDH was used as a normalization control. Table **2**  Primers utilized in qRT–PCRIL-17AIL-17FIL-22IL-23IL-1IL-6INF-αGAPDH
Genes (6): GAPDH, IL17A, IL17F, IL1B, IL22, IL6
